Paper: PMC12154569
Source: Rummagene, which extracts columns of genes from supplementary tables. Genes are given as human symbols even where the study used another organism, and not in the table's order.

Column: cells-14-00845.nxml-Table_1-Gene
Genes (5): GALC, GBA1, GRN, NPC1, SMPD1
